Paper: PMC12698412
Gene lists read by software from the paper's tables and supplementary files (Rummagene). Names were converted to human gene symbols, whatever the organism studied; row order is not kept.

Column: fendo-16-1710645.nxml-Table_1-Key_molecule
Genes (5): CACNA2D1, LARS1, FTO, ACSF2, IGFBP5
